Paper: PMC5760850
Gene lists read by software from the paper's tables and supplementary files (Rummagene). Names were converted to human gene symbols, whatever the organism studied; row order is not kept.

Column: EMMM-10-76-s002.xlsx-EV_Table_1_Proteomic_data-Protein
Caption: The data was presented as heat maps and the raw data are shown in **Table EV1**  Table EV1  Click here for additional data file
Genes (39): SLC25A5 GAPDH PDHA1 SDHA IDH1 ATP2A2 CKM IDH3G SUCLA2 UQCRC1 DLD SLC25A4 FLNB HK1 DLAT NDUFS1 NDUFV1 PFKM ACO2 IDH3B IDH3A ENO1 ATP5F1A GPI SLC25A11 MDH2 LDHA SUCLG1 SDHC LDHB MDH1 PDHB DLST SDHB ALDOA ATP5F1B PFKL CS PKM
